Gene lists read by software from the paper's tables and supplementary files (Rummagene). Names were converted to human gene symbols, whatever the organism studied; row order is not kept.

Genes (2164): YPEL5 CALHM2 NDOR1 LONP1 ATAD5 STON2 CSE1L PPA2 STX1A NCAPH2 TMEM40 INTS6 TMEM200A ARL4A FGD6 GAREM2 NBR1 SPICE1 PRF1 MGAT4A RSPRY1 MRPL51 TPD52L2 ITPRIPL2 ESPL1 CAPN5 ATP11B SPARC FAM111A RIN3 RPL26L1 INPP5D CCN3 POLR1E SLC35B1 SORBS3 ZZEF1 LIF PARVA HAUS2 PAN2 SERPINA1 NFKB1 RHOBTB3 SPRED2 FNDC10 RAB11FIP4 GPRASP2 MAGOH KIF18B NSDHL BSDC1 FGF17 IGDCC4 NTN1 MIPOL1 SYF2 NRBP2 CORO1B GALNT13 ESYT1 SORCS2 UNC119 MCOLN1 SSTR2 IGFBP2 ZNF487 CPT1A OSBPL5 SLC25A12 GAD1 WLS SSH2 CYB5R1 DYNLL2 ZNF280C RAB8B GLUL ING3 PKP2 TAF11 ARRDC4 RHPN2 FDFT1 ACSS2 FAM117A PPP1R7 IL27RA ZC3H11B FOXA3 NR1D1 ZNF358 MAP3K14 ADIPOR1 PDE9A GSTO2 WDR3 HECA VPS11 PLLP RRM1 ABCA1 DPH3 PLCB4 ATP1B1 PRKCG RBM48 WNT8B ABCA3 GPRIN1 NCEH1 ILRUN ARL6IP1 ANXA10 DDX59 SMPDL3B TRIM22 POLR3D CEMIP2 CCDC78 RANBP3 CKMT1A SMG8 DEPDC1 TRIM5 PIERCE1 COG4 ITPRID2 G6PC3 SPATA2L IDI1 SLC6A17 CEACAM19 GSK3A MSRB1 CHD5 HECTD3 DOC2A LAMC3 CLTB TRIB2 MUC19 TMEM87B RND3 ZNF619 OR51M1 STIL NRIP1 EEF2K ZP3 TXNDC17 S100A4 FGD4 NKD2 TMTC3 TBL3 PPM1K VRK3 ZNF365 GAL ASB13 SMARCA2 GFM2 RNF26 ZNF814 SLC26A6 PSKH1 POLQ LAD1 DAPK1 PCYT2 ACAT1 ZNF512 CEACAM1 ZSWIM4 NOP58 CFLAR ABHD14B BRI3 SPA17 GOLGA3 FGD3 GCLM GNPDA1 MGST2 VIPAS39 TNFAIP1 H2AZ1 SAP30BP OR51B5 NUP155 F3 CASKIN1 ABTB3 GNAI2 DNAH6 ZNF408 CASD1 USP11 FLII KLRC4 NEMP1 LITAF ATXN7L2 KREMEN1 LOXL2 PPP1R37 TRAF5 KXD1 HROB GABBR2 DSC3 PHKG2 CGREF1 KAT14 MACF1 ALDH6A1 MTHFD2 ASPNAT GTPBP2 GFY PFDN1 EFCAB8 ATG3 GPATCH1 CYP24A1 NPM2 SIN3A WDR35 TMEM268 PIK3CD FHOD1 ACSL5 TFR2 NME4 CTNNB1 KIRREL3 KMT5C FKBP5 DBF4B TUBA1A MRPL18 TACC3 RNF125 FBXL20 EVI5L OGDHL LCE1C SHB GGT6 UBXN1 RUBCN EMC7 LUC7L3 RNF207 DCAF5 CBX5 AKAP19 PIKFYVE LIN54 PRDM5 ULBP1 ST6GAL1 CCDC120 AP1S1 CAV2 PHAF1 ALOXE3 NET1 SRSF7 CRIM1 TUBB6 WDR89 PDE2A TOX4 EPN3 CA12 GALNT14 MYC ANKS1A KLF9 COL4A3 INTU ZNF668 SPATS2 KIF20A MVK PALB2 POLR3F ORMDL3 WASF2 GRK6 TPRG1L KCNK5 ISG20 ZHX1 KAT6B LHFPL2 INPP5K TIPARP PRR15 PLAGL1 TMTC1 ENTPD7 TTC39A ZBTB5 TNS1 EDA CCNB1IP1 BICDL1 SZT2 GPS1 NEO1 DAPK3 ACBD4 SNX10 WFS1 GANC ZC3H12C SLC36A4 IFFO2 SAMD4B PROM2 FHIP1B VMA12 PWWP3B GINS1 ARID3A MAP3K1 LFNG EFNB2 KCNJ12 QTMAN FABP6 B4GALT7 GNL3 KLK6 MLST8 CAPNS1 ZNF319 PI4KB CC2D2A GGT5 SPATA20 PLA2G4D SLC43A3 TNFRSF10C GRIP2 ZSCAN25 SETD7 NME5 DPF3 STAT2 ANK3 CACHD1 CFAP74 DRAXIN TOM1L2 EIF1AD TTF2 HBP1 MAFA AHRR DUSP4 ANK1 AHCYL2 APLP1 NF2 FN3KRP GCNT7 ZCCHC17 CRABP2 PYGB SLC31A1 PM20D2 FHL1 DUSP7 SLC30A9 RAB23 MAP2K3 ESRP2 B3GNT5 STING1 PIH1D2 ONECUT2 TUBB4A BFSP1 SLC4A11 NAA20 AAMP ATP8B3 EDEM3 F2RL1 BORCS8 PSTK LIMA1 PRRG2 SERPINB8 MFN2 TRIM13 ARL8B PVR NCAM1 CDC14A SIPA1L2 CEMIP UBN1 POP4 SAMD5 ZNF26 ANO1 SAT1 VPS50 MCM5 CC2D1B LPAR5 ZNF620 ENTREP1 MMUT TRAPPC2L PIM3 PRPF6 PTPRH PIGA UCK2 MTMR14 MIGA2 PCM1 MAT2A LASP1 OGT PPP2R2D MYOM3 GPR137B RELL1 C12orf57 CTSB STX18 H2BC17 PPP1R9B TIMP1 RAMP1 CUX1 RABGGTB ARFGEF3 BAG4 SLC38A5 SGSM1 ABHD2 DCTN4 JADE2 MSLN CCDC187 DRC4 DMWD ME1 AMH NUMB RPL22L1 C17orf58 TMEM41B FBXO16 ERO1A DEGS1 PTPN1 MTRFR AFMID SREK1 IGF2R KCTD10 ROBO3 SLC66A1 CCND3 COL17A1 SAP30L TBC1D32 SEPTIN5 H2AX PPP1R16A LMLN PEX13 ZNF532 EPHA4 UBN2 ELL NIPSNAP2 HJURP OR51Q1 KCNQ4 SNRPC WNT7B DLG4 LIMK1 BICD1 DDX23 ITPR1 PMS1 SRC GADD45A DHX29 ZBTB25 FERRY3 ZNF618 TBC1D10A CYS1 LAMTOR3 LCE1F CPSF1 ZDHHC12 NBPF14 LRP1B SYNPO PLEKHH2 PSMB7 TOR1A SNTA1 DHTKD1 ATP6V0D1 SACS TMEM150A KLF6 PARP8 CLMP ZBTB20 CTSH EHBP1L1 TBC1D2 FZR1 CXCL8 CREB3 MSH4 DPCD SNIP1 PPM1G C5orf24 QTGAL SDHAF4 ACSF3 IKBKB CDC34 ALDOC NAGPA FRMPD2 H2BC18 BLNK CDC42 WTIP TPRN DACT3 SMTNL2 TRMT44 KLC2 PCOLCE2 SAXO4 CEP152 FOXRED1 LRP12 DZANK1 RABGGTA VPS29 SMC5 GPR173 CERCAM UBE2A CIB1 WRAP53 PDE3A MBLAC2 SMAD6 MIA3 ATP9B SYTL2 SMCR8 FOSB SPIRE1 WDR45 UBE2T C19orf47 MANF NIPAL1 ERV3-1 NSMCE2 OLFM2 ZFHX4 SAMD13 MAP3K9 E2F8 LCLAT1 CDCA7 YWHAG IGFBP3 HS3ST1 MID1IP1 ZBTB1 LPAR3 GPN3 ARRDC1 CCAR1 ATM CISD2 GTPBP1 MORN1 F8 WHAMM UMPS RNF152 TNFRSF18 IGSF8 SYT8 COMMD7 CNTNAP3B AJUBA KRABD4 ECI2 GSDMB HCN2 FGF18 SLC16A1 S1PR2 ALDH3A2 RCAN1 E2F2 ASCC2 ATOSB FGF19 OXSR1 MYORG GCLC F12 LAMB3 IGFBP6 VPS45 KNTC1 ROR1 ATOSA GNAL ZNF804A BAP1 ZCCHC24 MCFD2 LOC122539214 CUL5 ARHGEF6 SPTSSB SDR39U1 ULBP2 POLD3 LRRFIP2 NAPA RBM19 NCKAP5 N4BP2 EVPL SGPL1 PSENEN ZMYND8 HYCC2 RHBDF1 MCOLN2 GYS1 PRR14 LEPROTL1 TRIO KMT5B FLVCR1 CCNJL DRC3 CDKAL1 CBLB L3MBTL2 FBXO36 SPEF2 WEE1 DRAP1 ATG2A UTP14A YPEL2 EGR3 TMEM129 DGKH HAGHL FTH1 LGALS3BP TULP3 RBP1 ARC RHOBTB1 NDRG1 CFAP43 NDUFV1 LOC400499 RIMKLA KRT15 AKAP12 MEF2D FXR1 POLR2J TENT5B DHX16 TMEM167A PITHD1 CLTCL1 IMPA1 PLAUR SEC61A2 LAMB1 GCFC2 EMX1 UTP23 CHMP4B HOXC4 TTLL5 ATXN3 COL1A1 IRAK2 NID1 GABRQ MACROD1 AP1B1 GNA11 ADD1 DMKN NEK7 GOLM2 VDR FOXF1 CTSD YTHDF3 IFT22 FCSK PPP1R1C ZNF440 PSMB2 KLHL15 AREG PHLDB2 STYXL1 GBA1 TGFBR2 GNS CZIB UNC13B IMPDH2 GARIN5A ALKBH3 SLC38A7 EGR1 FBRS POLE3 NGFR DDX49 ADCY7 PXDN ULK2 MRFAP1L2 NSFL1C ATXN10 ENTREP3 MAP3K3 DUSP5 CERS5 SLC29A3 TNIK FKBP10 FBXW2 RBMS2 GTF3C6 PARM1 CNTN1 CDKL5 ABTB1 TFAP4 SOX18 LPAR1 ABHD3 FERMT1 GSTO1 LDHB WNT9A MADD MBD1 MIEF2 SLC7A1 RACGAP1 ANAPC2 MFAP2 DKK1 PURA D2HGDH TIMM9 SLC38A3 BCAR3 EMC3 PHF20 FOXP4 KBTBD8 DOP1B ITGA5 RPA3 AP5Z1 IL12A FIBCD1 SLC12A8 STK33 CYP4V2 TYW1 CETN2 ELF3 INCENP DPP8 DTD1 CMSS1 TMPO REEP6 WASHC5 BACH1 GJB2 CDCA5 GDF15 SHLD1 R3HDM4 LEMD1 CEP250 MAP3K5 KIF5A EDNRA HMG20A MKX ZC3H3 MAML3 SERINC3 FAM219A COMMD4 PTCH1 ISCA1 ZBED5 TRPT1 RCC1 MPC2 OPTN IGIP SLC16A3 CIAO3 KDM3A IFT43 SWI5 KIF3B CYB5R2 LANCL3 HDHD5 PDE4B PI4K2A TRIM68 PIK3R4 MYEOV GAS7 CMC2 PRAG1 SQOR PBXIP1 DDX41 H2BC15 TCP11L2 PLEKHO2 ATP2B4 IKZF2 LRRC58 EMC4 TMPRSS4 ARNT2 PPP2R5C FER1L6 CALCOCO1 ABHD17A LMBRD2 ACCS RIPOR3 ZMIZ2 PRSS8 ILDR2 GPSM1 EEA1 EBI3 CCNE1 CASTOR2 AK8 WASF1 MAST3 TET1 TMEM68 ZNF525 OR51B4 ATXN1L BABAM2 CRTC1 EZH2 OIP5 FGFR2 NMD3 ZBED2 BBS12 ZNF512B DYNC2LI1 HMGCS1 RIOX1 SPDYE6 DEPP1 GOLGA7 MT1E PTCHD4 SPOCK3 THAP9 FSTL3 SOBP PRKCZ ZFHX3 POLE LGALS1 CHMP5 PIN1 CAD LDLRAD3 NPAS2 GLMP MATN2 PDE4DIP TCIRG1 BAK1 ORAI1 ABCB6 SIVA1 TRIM29 SLC22A4 PGAP6 ALCAM ZWINT TBC1D19 PIGK LSM3 SCNN1D PXN CARMIL2 ACSF2 PTTG1IP BCOR NUP210 CEP104 RMDN3 RFC2 RIC8A RRAGC SYVN1 CHPF SLC22A17 COMMD9 BIRC3 SIRT7 PCDH7 SMAD9 RPIA FRYL IFT70A IDH3B BIN1 CPTP ATXN1 P2RY2 BLOC1S6 EFNA3 DNAL1 PDHX MMP15 PLEKHA5 CNN2 CD276 SLC30A7 CRAMP1 PRKACB HR ZFP36L1 KCNN4 MSRB3 IFT122 CSTF2 CLDN7 ADCY9 APEX1 FBXO5 MAGED1 POLR2K GASK1B WWC1 CEP295 SLC25A23 MAPKAPK5 PLK4 LRRN2 DOK4 ACD EMID1 ERBIN MB21D2 PLCL2 SLC4A1AP RHOU TASOR TUBGCP6 YDJC THOP1 SERINC2 STOM PROM1 PLEKHA4 TYMP GUK1 CNTNAP3C CEP89 BNIP3L SLC9A6 OSR2 TSC22D4 SDC4 ZNHIT1 DCTN3 DAAM1 TTC23 ATRN SOX8 SAMD4A MCIDAS ZBTB18 GRIN2B CLDND1 TUBA4A BSN GLB1L2 ADGRA3 PRKAA2 ATP6V1E1 AHNAK ING2 SPNS2 ZNF580 ENO2 ANKRD13A SPSB1 UFC1 MUC2 HASPIN SUMF1 HS6ST2 FBLN5 DHCR24 ARSG NECTIN3 TRAF2 CDC25B ABLIM1 RHNO1 FAM227B FBXL18 DIAPH3 DDN ANKDD1A HMG20B KANK2 RPL36A TBC1D13 CDH1 TRIM65 ARMC1 DUSP18 ZNF333 MYLIP CNTNAP3 CMTM3 PRDX3 STK39 LRAT LYST TSC22D1 BICRA POLA2 SLC48A1 PSME2 LRRC61 FAM110C GPATCH3 KCNC4 RTF1 NUP35 WDR31 COL9A3 TMCC2 PACSIN1 ELMO3 SLC9A2 LAMA4 ATF7IP GLRX5 CDK5RAP2 CDCA8 PSD4 PHF11 FBH1 CLIC1 EIF4A2 BLVRB ULK4 PMEPA1 THEM4 LYNX1 FCGBP GABPB2 SMARCAL1 SPATA2 GPR107 FRRS1 KREMEN2 ZBTB43 ABI1 SMIM5 MICU1 CYB5B MT1X EIF3G ABCA2 TADA2A ACAT2 FOXP2 CPNE1 SPTAN1 DNAAF11 EIF3CL LRRN3 PGF ARHGEF4 FAM32A ARK2C CSF1 HSP90B1 DRC10 PTPRG DCBLD2 IRGQ MAPKAPK2 RAPGEF2 AK2 MAGEE1 PLAU NACC2 SIRT2 RIPK1 AGRN EMB FAM162A XK MRPL55 RNF167 KLHL30 GALNT9 GNG4 PRR7 PHLDA1 SCAMP5 PDZD8 CHST3 FAHD1 G6PD PBX1 CAPN10 ODAD2 H1-0 MCRIP1 TMEM203 SLC16A6 KLHL20 C6orf89 SRGAP2 GRAMD1B RANBP10 FANCG TMEM18 UGT8 TEX261 DHX38 ERG28 TRIM62 TFEB SYT7 CYP4F22 ZCCHC2 VTN HIVEP3 BTRC PPA1 POGLUT3 IPPK ENPP1 SERTAD3 TMSB10 MEIS2 DEDD2 TMEM59L CDKN1B PITPNB DOCK6 MED27 TMEM184C LOC122455342 SLC39A14 AKT1 PBK FAM169A MYOF TNS4 RECQL5 SLC17A9 IDH1 BCL7A RETREG3 HAS3 ERVMER34-1 UNC13A FAM174A TOP2A PGM2L1 ALDH1A3 PNISR PRAF2 MEX3D SIN3B NOTUM TPX2 MEX3A GLIS3 GRHL3 AP2A1 MARK4 USP54 CPE PLEKHG6 KIAA2013 SLC4A3 HPCAL4 SH3BP5L GNPTG DHDDS CPVL REXO1 TICRR PTMA ATP6V1A EIF3C RICTOR CPM NT5M CARNS1 FBXO48 ITPR2 SP100 XYLT1 BIN3 SRGAP3 APH1A PRKD2 TNFAIP3 EXOSC6 NPR2 TRAM2 SLC37A2 CLEC16A DPP7 RPRD1B LDLR RGS2 STX4 KLF7 TAOK3 ANKRD42 USP37 KIF3C CENPQ WDTC1 SELENOK BRSK1 RPL26 SHMT2 GAREM1 KCNQ2 CRELD1 GLRX COL18A1 PRDX4 LINGO1 AKTIP SLC25A28 HABP4 MSL2 ALDH1L1 RTTN NRP2 UBA3 CD320 NGDN ADAM19 ISCA2 GOLGB1 CNNM4 EFCAB14 UVRAG CRLF1 ATAD2 ZNF280D MSANTD4 PIGB CFAP69 B3GALT5 SMIM13 L1CAM AADAT MYH15 SLC5A3 TNFRSF1A PAQR6 BBOF1 DCUN1D3 DPP9 PPFIA4 EPC1 IK TSC2 ZMAT2 SULF2 ECHDC2 PIGN CACTIN TRMT61B CPS1 HES4 ALDH5A1 CFAP57 GGT7 ZNF469 PYCR1 TBCC FOXJ2 KIF1C RNF31 RPS29 SEPTIN3 SFXN4 GREB1 FAM89B PNPLA2 ACOT11 FAM228B SIPA1L3 UBE2C SMG6 EPB41L2 HSPA13 ATP11A RSAD1 DTX2 PRPF40B DDB2 OSBPL1A DEAF1 ZMYND11 MXD1 RAB3IL1 CEP19 CPNE7 SLC36A1 ZNF362 HAT1 WASHC2C EGLN3 VTA1 GEM CYLD KANSL3 ZNF146 C11orf24 ENOSF1 RPE65 SMAP2 CRYAB NECTIN2 ESS2 RNF43 SLC2A12 TUBG1 RPS6KB2 CFAP44 PGP VPS25 RBPMS2 RAD54L GPT CASZ1 SYNJ1 GNG7 SIK3 PTPRE SKA2 BRD8 EFR3A CASP9 RIOX2 MSRB2 PAPSS2 NOVA2 ARPC5L REEP2 IGSF1 UBE2E2 MVP ASIC1 RAPGEF3 KCNB1 PER1 UNKL DRC8 FUCA2 CTSC SLC9B2 MED6 ANXA11 WASHC2A MEPCE ALDH7A1 LPCAT3 SAP130 SF3B5 ALDH18A1 EPN1 OR51B6 CLDN12 DNAI4 POLR3G MAPKAP1 DCXR TNFSF4 DRC9 DGKE LZTFL1 KCTD12 ISYNA1 PPARG PABPC4 MED9 NEDD4L MPV17L2 KIFC3 SACK1B HEMK1 RASGRF1 TOM1 AVPI1 UTS2B SLC25A16 CENPF DNPH1 HDGFL2 ADAM15 FTL RETREG2 RFX3 MS4A15 RAB3D TRAPPC1 SRSF5 KLHL35 DCDC1 PRIM2 ARHGAP19 MIDN LHX6 ZMYND19 COMMD2 LRRC14 EMSY RWDD2B GIT2 ASB8 NEK4 EMP3 MOK ST14 SH3BGRL2 TMEM132B NUCKS1 EID3 RFC1 MRC2 PLEKHG2 ST3GAL6 COL5A2 PAQR4 LRRC59 WDR19 NKAIN1 ODF2 CALML6 CSPG4 PORCN AREL1 ARL14EPL PTP4A1 ZNF264 NHERF1 SMIM30 H2BC11 AP2A2 PTPN21 BIK PHF1 ATP6V1D TARBP1 FSD1 MON1B RAB28 FAM227A SYTL1 RUSC1 NRARP CXXC1 BAIAP2L1 TAF13 MAL2 SMPD4 RBM22 PEX11B CORO2B DSC2 SLC7A2 ENPP2 ITGB5 OTUD7B CAMK4 LRRC28 MGAT4B ABHD11 TNS3 PUS7 WDR7 ABCF3 PEPD SF3B2 KPNA5 GRN CCM2 PSMD2 TPMT SRSF8 PFAS GPR155 IP6K2 KLHDC2 MORN2 ERAL1 ZFYVE26 PAX2 MGA MYCL DVL3 FCF1 ARFRP1 TMEM94 SPNS1 SRF RAD54L2 GCC1 YBX1 RIMOC1 NDUFB3 MMP14 SYNE3 ETV1 TOMM34 FLNB CARD19 FZD3 S100A13 ABCA7 PDGFC PLIN4 IFNLR1 ADAM12 CTHRC1 SNX30 DUSP23 KLHDC10 TMEM98 GFPT2 LIX1L ADGRE2 EGR2 RGL3 TGFB1I1 MELK PGBD2 SUV39H1 TXNDC15 EPHA1 IPO13 POMT2 PCSK4 UROD CPEB4 KITLG PLAAT3 SEC31B RBM42 F2R FAM216A DHRSX DPYSL2 TUFM NOC3L ZER1 SENP2 CYP27B1 TSPYL4 CD58 HERC3 TNFAIP2 CCDC126 SNX29 UBL5 MCF2L ASB6 SNAI2 ARHGEF40 ACR CKMT1B SLC6A9 KDELR3 RCN1 SH2B2 OR52D1 RNF25 CIC RAB36 NUDT16 CNEP1R1 LRATD2 KAZN NOC2L GET3 CEP55 ARFGAP1 RPL13A NELFE PCYOX1 ZFAND2A DPF1 GM2A ALMS1 MEST NECAP1 MTARC1 PHF21A CORO1C SAXO6 SMYD2 VIRMA RAB27B OBSCN PIP4K2A TXNRD1 DNAJC22 ATP1A3 C1QBP NES SLC38A12 RAB5B RAB22A USP30 ENAH PGPEP1 EIF2B2 PMM1 PLAT ALDH16A1 PTPN2 TMEM184A SH3BP4 KDM5A FURIN ARG1 CTSA KCTD15 SPTBN2 NSMAF YIPF1 SLC1A3 BLCAP IL7 TTC7A PKIB RNF130 ARL6IP5 SNX8 TRIML2 PLEKHM3 GTF3C5 LZTS1 CHAF1A ATG14 GLS ARHGAP33 IFNGR2 TUSC2 RAN ZNRD2 NKX1-2 CYP4F2 SPDYE1 PPP1R12B ALOX12B EPG5 SYT13 SYK NBN USB1 CCDC191 SMG9 TNRC6B ACO1 MAP3K11 LSR CCNB1 FAM13C EBPL ZC3H18 PCCB EEIG1 WBP2 DUSP6 PIGG HOXA3 BOD1L1 PHYKPL TACC2 PSMD13 HIVEP1 ULK3 STK10 BEX3 UFD1 ADM COPS4 TPP1 HSPA5 PFDN5 LIN52 ZBTB48 GNAQ CAMLG SLC33A2 CNP SMARCD3 KLHL21 AKR1A1 RESF1 NUP214 CNKSR1 TXNL4B CD164L2 TKT PHETA1 C1RL AMOTL2 TACO1 PPIF TP53INP2 HSD11B2 TTC9 SHC2 CHRNB1 ZNF711 PDPK1 DDX10 CYRIA RALGPS2 HACD1 PSMC3 FN1 SNAP29 MED25 NUPR1 LMF2 XAB2 COL6A6 MDM2 HOXB3 MRRF TES LONRF2 GPC1 ZNF33B ARHGAP42 B3GNT3 ZNF205 SUSD2 IGF2BP3 ARSD MAOB TAF1D LRP1 GGA2 IFT27 GABARAPL1 SYT1 WNT10B SH3TC1 ANAPC15 DCTD PLEKHH3 ALOX5 PCSK7 PARVB ARHGEF35 CWF19L1 NOP9 IMMT OSCP1 VAMP5 CANX RAD9A NOL3 TBC1D22B WARS1 EHD1 MAGI1 XBP1 THRB ECH1 EIF2B1 CPA4 SLC5A1 TTC39B PELI1 ARID4A CRY2 RHOG PKD1 MAGI3 SMC6 C19orf53 SCRN1 DTWD2 CCSER1 HNRNPDL C5AR1 CNOT11 UQCRC2 MTMR7 CCNF PLEKHG1 PLIN1 SMPD1 KLHL42 MPHOSPH9 GRIN2D GCAT POC1B KCTD5 ZNF423 CTDSP2 ERRFI1 HTRA2 PRX NIT2 VAC14 MROH1 SMTN NPM1 DENND3 VAT1 BZW2 RPS9 HCFC1R1 TGFBR3 VPS13B ELP2 TMEM45A C22orf39 HTT FOXRED2 RPTOR SULT4A1 CDS2 CDK11B EDC4 PARS2 SUPT4H1 TAX1BP1 NAV3 IPO11 MALL ZFTRAF1 PRSS3 SEC14L1 NIBAN2 ITSN1 TYMS MED24 ADGRG6 CBLC E2F5 SCARA3 ZNF444 DDIT4L RAB6B PGAP4 TRIM3 VMP1 BMF HAUS5 WDR91 UBXN7 PTPRS TMEM59 GOLM1 PHKB CENPW KIFC2 PAX8 NPDC1 PRRX2 ING1 MMS22L NMB C22orf23 RERG BHLHE40 SMIM10L2B COMT PRR36 MCOLN3 GSDME RCOR2 POGZ KCNG3 ATG7 MAX SMOX FHOD3 PON2 COL27A1 FANK1 BTNL9 OSER1 PRDM1 SNX1 KIAA0586 SGO2 ACADSB TESK1 DUSP10 ANXA3 XPNPEP1 SAP30 SIRT3 IQUB ARID3B PCNT RET SLC38A6 FOXC1 RTL9 TMEM126A BMP7 ADAM11 LPIN1 NUDT15 CCDC34 DPYSL3 XRN1 RPGR PARP16 TRIR MYCBP POC5 CRACR2A NR1H2 LRP4 DGAT1 BCL11A WDR53 ST3GAL1 AURKA DIPK1B FNDC4 SLC52A2 UBE2Q2 UBXN11 LRRC37A3 SEMA3A ZFYVE1 CTNNBIP1 GALK2 ZSWIM8 SMARCD2 HPS5 TMA16 CHMP1B ZBTB21 NLRP1 RGS16 IFT88 BRPF1 TMF1 TRAF3 MOSPD2 MACROH2A2 SBF1 PTTG1 PIP4K2C KLF5 C2CD3 SEMA4G ABCB9 GJA3 GSKIP SVIL TPGS2 ZBED3 C2CD2L SHBG KIF5C ABT1 CDK5R1 MPC1 B3GALNT1 CNIH3 ZCCHC4 HIVEP2 NEK3 MUC12 SLCO3A1 NPC1 ARAP1 LRPAP1 FOS SLC16A9 MED31 PGGHG DNAJB7 CILP2 RASSF2 IFIH1 HERPUD1 OSGIN1 KLHL13 TMEM158 IL1RAPL1 DNER ZNF324 CAPN6 DNAL4 MGAT5B FAM13A ZDHHC3 CENPE ERFE TFAP2A CD24 GUCD1 GCDH RPL12 TBCCD1 CYTH4 ARR3 BRMS1 ATP6V1C2 MED20 DBP EPAS1 ASB7 CD82 TCTN2 LCE1B C18orf21 MAPK12 CHST2 IGSF9 TRAIP PSME3 LGALS7 NME7 PLEC CFAP298 ZNF397 NEK6 FAM20B LRRC47 EPS8 TBC1D2B UBALD2 NR5A2 UCP3 PLXNA2 APEX2 NYAP1 BTG1 STK38L SLC26A2 SGCB GADD45B KATNB1 HINFP SUPT7L ARSB COL4A4 ADAT2 AP2M1 TPPP NPTN SGF29 SNPH ARHGAP39 CAPN1 CEP131 KCNH3 S100A10 TIMCC NATD1 KLRC2 JAZF1 ARAP3 VPS36 LASP1NB RPL7 LIAT1 ZFHX2 GSE1 UBXN8 PHYHIP CLCN7 ACBD5 GTF2F1 NXT2 CYTH1 CIT C8orf58 PRADC1 MRPS6 ATP9A CDH22 PIGS GATB TENM3 PIP5K1C MCC RUVBL2 CTXN1 ACOT7 AP1G2 CIRBP
Column: media-5.xlsx-SIN3AB_p_0_05-ensembl_no_ver

Genes (2158): TNFRSF10C TTC39B EEA1 PPP1R9B GAREM2 PSMC3 TACC3 RPL7 MGST2 PSME3 SLC48A1 GABRQ NPR2 PROM1 SERPINA1 MED6 SFXN4 SOX8 MPHOSPH9 KLRC2 EBPL RELL1 TXNDC17 CYP4F2 EDA HDGFL2 NPDC1 ZNF487 SEC31B CTHRC1 KREMEN1 TRAF2 MBLAC2 C1RL ZNF26 DYNC2LI1 HTRA2 MYEOV SGCB GCDH PLAAT3 HECA GLMP EDNRA WFS1 BTG1 MRC2 IMPA1 MAGI1 CILP2 ARHGEF35 WDR7 AKAP12 EFCAB14 OSBPL5 IFT22 GAS7 PSMD2 RBPMS2 ATP8B3 H2AZ1 ST6GAL1 CTSA MYLIP ALOX12B GCNT7 SNX1 SNRPC EZH2 SRC CALHM2 GGT7 SLC30A9 XK BIRC3 THOP1 CLTCL1 FAM227A WASHC5 IFT43 FURIN RHBDF1 GABARAPL1 MSL2 ADAM15 PPP1R16A STK33 ALDH6A1 ZZEF1 POLR1E MRPL18 AURKA WDR19 ESRP2 HTT PIKFYVE IGFBP3 SLC2A12 ACOT11 UNC13A IL7 DGKH MED24 KLHL15 VPS45 GRN NAPA CAPN10 FABP6 PM20D2 NECAP1 PPARG MUC2 TNRC6B GPN3 SMIM30 NME5 P2RY2 STK39 SYTL1 CCSER1 CARNS1 KAT6B E2F8 DCAF5 S1PR2 ZBTB5 MELK VPS50 ANXA10 KNTC1 SPATA20 UFD1 DPYSL3 AGRN SRF SIN3A DCTN3 SLC9A6 SLC66A1 HIVEP2 LIN54 LINGO1 SUMF1 FHIP1B LRPAP1 ZNF397 LYST CYB5B PTPRG ACAT1 NR1D1 JAZF1 MB21D2 ATP6V1A PYGB ITPRIPL2 KCNH3 FAM32A OBSCN MS4A15 SMIM13 CDC42 MYCBP ARSD SYNE3 AP1B1 MCIDAS TET1 SWI5 GPR173 ACR H2AX INCENP ARSB HMGCS1 SDR39U1 PFAS ARHGEF40 DNAI4 SSTR2 BZW2 NOC2L NECTIN2 PDE2A HROB NIBAN2 TXNRD1 CFAP44 SLC35B1 STYXL1 HDHD5 MYOF CNN2 ERV3-1 CENPW AJUBA GFM2 CTSB KIF20A RBM48 MEX3D ADAM19 CSPG4 UTP14A CNTNAP3 LRRC61 MBD1 RGS2 FN1 GUCD1 PGBD2 GPR107 GCLM ABCA7 RNF207 NECTIN3 REXO1 C19orf47 SNX8 ISCA2 VTN RFX3 ITGB5 EPN3 ARAP1 TRIM29 WASF1 ZNF408 TMEM184A WNT7B FOS TMEM203 LPAR3 L1CAM MVP PIGK DNER GLRX5 TTC39A PSMD13 DCDC1 VAC14 ENTREP1 YWHAG RRAGC TBCCD1 ZCCHC2 DACT3 PIGS GTF2F1 CISD2 WASHC2A RNF125 ALDH18A1 TIMP1 ZNF814 TICRR ARHGEF4 LIN52 CDK5RAP2 ADCY9 GANC S100A13 APH1A POGLUT3 TMEM98 MICU1 TENT5B LRAT SPDYE1 SLC12A8 PDPK1 FBXW2 FAM169A PVR SORCS2 SPNS1 UBE2T TOR1A AHNAK FAM216A ZNF804A TOMM34 DNAL1 PKD1 ARRDC4 MED20 SCNM1 TSC22D4 ATXN3 AADAT DRC4 FHL1 ARL6IP5 ACADSB LCLAT1 TMEM59L NPTN ELF3 PLEKHA5 UBL5 PPM1G IFNGR2 PCYOX1 EIF3C ANXA11 GPR155 GLS ACCS WARS1 BLCAP SCARA3 WDR45 NME4 CRABP2 KIF3B MPC1 G6PC3 ERRFI1 ARRDC1 DSC2 CEP152 RGL3 SLC6A9 DHRSX FCGBP RIPOR3 PKP2 XBP1 PI4K2A PROM2 PPIF ZHX1 NCEH1 RPL22L1 BRMS1 PFDN5 ZNF512B NOP58 MIA3 HSPA13 LASP1NB TFR2 UCK2 CALCOCO1 CAMK4 MORN2 MED31 GIT2 LRRN3 CRYAB ADGRE2 MVK HASPIN DRC10 HECTD3 SNAP29 GOLGA7 HSPA5 TMPRSS4 NDOR1 EID3 PPP1R37 PLEKHM3 KCNN4 MTHFD2 TUBB4A CDC25B YDJC SGF29 ULK2 ANKRD42 BIN3 CNEP1R1 ZNF532 PRADC1 GTF3C6 CCNB1 TES PTPN2 EIF2B1 RABGGTA TFAP4 IL1RAPL1 SNIP1 EFR3A EFNB2 TRMT61B NR1H2 EMP3 FTH1 ZMYND8 KLF6 ARHGEF6 EPC1 CDC14A CENPQ PRDM5 TCTN2 NDUFB3 CTSC MON1B STOM SYT1 CLIC1 ASIC1 TUBB6 ARFGEF3 TTC9 CCDC126 NSMAF GNA11 UTP23 NBPF14 CBX5 SPARC TMF1 GTPBP2 DUSP7 CDC34 MCOLN3 OPTN TPMT GRIN2D MAGI3 ARC CNTN1 CD320 LONP1 MIPOL1 IMPDH2 HMG20B ARL14EPL PTPRH PTCHD4 ATG7 MRRF PIP5K1C SF3B2 TBC1D32 FAM89B ENTREP3 LAMTOR3 SLC38A3 GNAL ORMDL3 DOC2A NXT2 ADAM11 HAGHL LITAF MACF1 POLR2J CDKL5 FCSK RBM19 NATD1 PLAU RPIA ANK3 ANKS1A FIBCD1 MAP2K3 GYS1 KIFC2 EMC4 BIK SMG8 ARSG AVPI1 PTPN21 SIRT2 KLHL20 ITPR1 ZNF280D ZNF440 ANK1 RAB27B ZC3H11B ANO1 CDCA7 ARK2C SLC26A2 RHOG MPV17L2 MUC19 RCAN1 D2HGDH MACROH2A2 GPATCH1 PRR7 ABI1 OLFM2 TXNL4B ZFTRAF1 PPP2R2D CHAF1A N4BP2 TBC1D2B NAGPA CORO2B TMEM87B CHMP5 CBLC REEP6 CYS1 TNFAIP1 BAIAP2L1 TOM1L2 EGLN3 CAV2 PLLP FLNB LHFPL2 TGFB1I1 CCAR1 E2F5 CDK5R1 ATAD5 SELENOK SIRT7 IGIP RAPGEF2 ABHD3 NID1 PSMB2 COL4A3 CFAP57 SMTNL2 EDC4 C19orf53 UNC13B TNFAIP2 NKX1-2 MEX3A MXD1 UNC119 ATP1A3 CD82 FAM13C LCE1B RIPK1 HIVEP3 CCNB1IP1 CACHD1 SAXO6 FGD4 ATP6V1C2 PHLDA1 LIX1L TPRN CTNNBIP1 ILRUN DRC3 CDCA8 SLC38A5 F3 MCRIP1 FAM117A TMEM268 COG4 SMIM5 CEP295 GNPTG KCNB1 AP1S1 MAPK12 SIPA1L3 CNKSR1 ENO2 GCAT RPE65 MCFD2 WDTC1 B3GNT5 UBN2 SAP30L CPS1 SHB PLEKHG6 UQCRC2 PWWP3B DHX38 SLC9A2 SLC38A6 CEP19 YTHDF3 TUFM EHD1 LRATD2 S100A4 CDH22 TASOR NACC2 POLA2 CACTIN DUSP10 GRHL3 KIFC3 CAD ZSWIM4 ZFYVE1 FGD6 CIAO3 BRD8 SYF2 LRRC58 PHF11 RIOX2 FAM110C FDFT1 ITPRID2 SMARCD2 PIGG MID1IP1 LDHB SCAMP5 ZC3H12C RPL13A RGS16 CCM2 TNFSF4 EXOSC6 DDIT4L SGO2 COL6A6 MEST MALL TIPARP SMC6 YPEL2 SPATA2 SLC38A12 RESF1 AREG TMTC1 NIPAL1 PARVA PIM3 CFAP74 EVI5L RIOX1 ESS2 LOXL2 TRIM68 PPP1R1C WASF2 TTC23 LAD1 GJB2 BRI3 ZNF146 ARHGAP42 ISYNA1 UNKL LZTFL1 OSCP1 HEMK1 C12orf57 PNISR TUBA1A ZDHHC3 LIMK1 ADGRA3 ASB8 POLR3F CD24 IFT122 NCAPH2 SUV39H1 KLHDC10 COL27A1 DRC9 CCDC187 MOSPD2 PLEKHG2 KLF7 FRMPD2 ITPR2 APLP1 ACSF2 CEACAM1 BRSK1 ENPP2 SETD7 F12 VAT1 TOM1 LSM3 GNG7 WDR89 PTCH1 KLK6 DOCK6 SHC2 SIN3B PRRG2 FXR1 EFCAB8 NKD2 USP54 KPNA5 ZNF444 MANF TMSB10 GRIP2 F8 RCOR2 UVRAG HMG20A B4GALT7 PAQR6 COL17A1 RND3 TYMS GCLC POLR3G RACGAP1 WRAP53 SQOR AKT1 TMEM94 TFAP2A TEX261 NSDHL RIC8A SLC36A1 NUPR1 ARMC1 IP6K2 CYB5R2 ATP6V0D1 RERG NME7 FAM219A LAMC3 MYCL FOXA3 GRIN2B OSBPL1A PLEC GET3 DAAM1 EMX1 CETN2 TACC2 SERPINB8 PDE4B PSMB7 CD164L2 NUCKS1 CAPNS1 ATAD2 GAD1 KIF5C MCOLN2 DYNLL2 DRC8 CLDN7 EPN1 TMEM200A PTTG1 IRAK2 ORAI1 FNDC10 PALB2 DGKE RCN1 PCDH7 ABTB1 CRELD1 CASKIN1 SPTAN1 ATF7IP CUL5 HOXA3 NRBP2 DVL3 CWF19L1 SOBP RASSF2 GNAQ BLNK PCSK7 GDF15 FAM174A JADE2 TNS1 KMT5B BMP7 MAML3 NUDT15 GAL GARIN5A TBC1D13 RPL26L1 SLC38A7 TNFRSF1A ARL4A SDHAF4 SYT7 VAMP5 HAUS2 GSK3A MATN2 FOXP2 VPS13B FBXO16 ING3 PDE9A DAPK1 AMOTL2 CHMP4B ZFAND2A GREB1 DTWD2 TRAIP DDX41 SPEF2 BBOF1 PCYT2 MARK4 HPS5 ZWINT ABLIM1 KATNB1 TMEM129 TBC1D2 PITPNB GLRX FZR1 PGAP4 NRARP ILDR2 DBP DUSP4 DUSP6 GSE1 FAM228B MKX CDS2 TRIM62 FGF18 DNAL4 IK ASB7 COMMD9 GLIS3 TMPO SKA2 LUC7L3 HAS3 PHF21A TMEM59 KIAA0586 HS3ST1 OSER1 SAP30 GRK6 H1-0 REEP2 PLK4 TRMT44 SLC4A1AP OR51B5 PCNT SBF1 ENAH FBH1 WDR3 ISCA1 RMDN3 PI4KB LPIN1 TRAF5 ZCCHC4 PURA LRRC28 SREK1 STAT2 SMCR8 SH3TC1 HES4 YBX1 KAZN ARR3 TACO1 LEPROTL1 TMEM18 ERVMER34-1 KCNC4 BSN SACS KCNK5 CHST3 ODF2 ATG3 MRPS6 TIMM9 ALDH3A2 WDR31 THAP9 EHBP1L1 ZNF469 GPC1 OR51B6 PDZD8 NEK7 PRKCZ ADCY7 EMID1 TRIM65 ULBP2 TPD52L2 ZMYND19 PXDN CDCA5 KANSL3 BCAR3 YPEL5 TCP11L2 PPA2 CPE PTMA VMP1 GPRIN1 RTF1 VPS36 RIN3 ADAM12 PLEKHH2 GATB TGFBR3 MMP14 ZNF525 EEF2K GFPT2 FSD1 WNT9A ABT1 SRSF7 PRPF40B BNIP3L IGFBP6 LCE1C LIMA1 RPGR NEK3 SLC37A2 DEAF1 DMKN CEP55 FBXO36 ATP2B4 C2CD3 ZBTB21 RECQL5 TRAF3 CTSH ARHGAP19 LFNG EIF3G PYCR1 IGF2BP3 PRF1 SRSF5 TRIM13 EIF2B2 PMM1 SLC16A3 HACD1 UMPS PARS2 SMAP2 PUS7 RETREG2 CRLF1 ABCB6 DDX10 GALK2 DRAXIN LAMB1 ZNF580 EEIG1 CTXN1 RCC1 NMB SLC1A3 USP11 R3HDM4 SERTAD3 CTNNB1 KCNJ12 DNAJC22 RUBCN ZSCAN25 LASP1 ZMYND11 NOP9 CHPF HINFP GNG4 LEMD1 WBP2 TMEM150A ABCA3 DNPH1 STK10 ISG20 ALDOC PNPLA2 MLST8 WNT8B C1QBP BLVRB ARFRP1 AAMP RICTOR GNAI2 GCC1 MAP3K14 GSDMB GTPBP1 CFLAR SLC5A3 SLC17A9 OSGIN1 INTS6 ZC3H18 ABCA1 CEP89 TMEM45A NET1 PHYHIP CCDC191 ZBTB25 ELP2 RUVBL2 SP100 SYNPO SEC14L1 NHERF1 HYCC2 SNX10 EGR1 EGR3 IGSF9 NUP210 SH2B2 LHX6 MCM5 RTTN ERFE FUCA2 ASB13 IQUB MAT2A ENOSF1 MTMR14 MCOLN1 MFAP2 LRRC47 NDUFV1 CD58 VMA12 FLII CEACAM19 CAPN6 PLEKHO2 LPCAT3 NUP214 GOLM2 RPL26 GPS1 AP2A2 EPB41L2 AREL1 SRGAP2 DGAT1 TUBA4A EIF4A2 GOLM1 PPFIA4 NES ULK4 CANX FOSB PPP2R5C PER1 UBE2Q2 PRAG1 SUPT4H1 PGF TP53INP2 SEC61A2 CNNM4 BEX3 DRAP1 FER1L6 CA12 NEDD4L PIN1 PRDX4 RET ARHGAP33 UROD LDLRAD3 CYP4V2 LYNX1 RHOBTB1 HJURP UBALD2 NPC1 ZBTB48 ZNF117 POLQ SYNJ1 AMH FBXL18 FTL SIPA1L2 CPSF1 NEK4 ZNF711 DHCR24 DDX23 ZER1 PRR36 DHX16 COPS4 POC1B RSAD1 PLIN4 ATG2A E2F2 LRP12 SLC16A1 MORN1 CYRIA COL5A2 BMF PHLDB2 ST14 CRY2 PAX2 ZCCHC24 DNAJB7 KRABD4 CEP250 PDE3A FHOD1 CEP104 CCNJL PMS1 IMMT ULK3 BCOR BBS12 PAX8 GUK1 RPRD1B CRAMP1 SAP130 NOC3L CCDC120 ZCCHC17 ZC3H3 DMWD NR5A2 LPAR5 CFAP69 PEX11B ING2 EPHA4 KLHDC2 RUSC1 MIEF2 ECHDC2 PBK PAQR4 SYT13 HAT1 EPS8 PIGB SPICE1 NEO1 DCTN4 FOXP4 PIH1D2 ATP6V1D MRPL55 GALNT14 DPF3 ZNF423 PRX IGSF1 ATM ANAPC15 RPL12 UBXN7 SLC43A3 PHKB PBXIP1 ARL8B KLF9 POLE BORCS8 OTUD7B GEM ULBP1 PBX1 KCTD12 RAB3D ATP9B F2RL1 TMEM167A KDM3A CIRBP NIT2 ZFP36L1 ENTPD7 KLC2 LGALS3BP SGSM1 PPP1R7 ATP9A LZTS1 HERC3 TNFAIP3 LRRN2 KIAA2013 BICRA BICDL1 MED25 RTL9 DNAAF11 SOX18 PRIM2 SLC31A1 SNPH PRAF2 IDH1 GJA3 SEMA3A SH3BGRL2 FKBP10 PDHX COMMD2 INPP5D DHX29 TUSC2 GNS SCRN1 PHYKPL PHAF1 GALNT13 TRIB2 NGDN ARAP3 ARNT2 ALOX5 SPOCK3 PAPSS2 MRPL51 COMMD4 PABPC4 LRRC14 PPP1R12B ABHD14B C5orf24 TADA2A ABHD17A TOX4 CXCL8 LAMA4 IPO13 SUSD2 KAT14 FNDC4 BICD1 SENP2 CSE1L THRB ACOT7 NFKB1 MAGOH ZBED3 SLC36A4 BABAM2 TBC1D19 PLAUR ATP11A GOLGA3 ERBIN DCTD TRIM3 EIF1AD TNS3 CHMP1B IDI1 ATOSB PLAT GADD45A PIP4K2A DKK1 FERMT1 SUPT7L RABGGTB EPG5 NBR1 LANCL3 SIRT3 ODAD2 LDLR AP2M1 FBLN5 WDR35 BAG4 VPS11 TXNDC15 RPL36A DPP8 HNRNPDL C8orf58 TKT FOXRED2 ZBED5 FAHD1 ABTB3 IFIH1 ALDH5A1 HBP1 SIVA1 PGP INPP5K SMAD6 TMCC2 CREB3 ACAT2 GABPB2 NUP155 MAOB ABCB9 FGF19 SPATA2L AP5Z1 MEF2D GPRASP2 KCNQ4 NCKAP5 EIF3CL KIF18B IFFO2 PHETA1 SAMD4B SEMA4G CIC CHD5 MAPKAP1 ARHGAP39 NELFE SPA17 ZFYVE26 KREMEN2 PGAP6 ARL6IP1 OGDHL IKBKB CDKAL1 AKAP19 NTN1 DOK4 CYP27B1 DDB2 KBTBD8 SMG9 ZBTB43 SPSB1 PCM1 DEPP1 ZNF264 GABBR2 TSPYL4 MYH15 MGAT5B UBXN11 SPRED2 STIL SLC25A12 IL12A KDM5A ST3GAL6 RNF43 ZNF33B TPX2 NRP2 SHLD1 TRIO ATOSA CERCAM CYTH4 CKMT1B COMT PMEPA1 CYTH1 KCTD5 S100A10 GGT6 PGM2L1 THEM4 RAMP1 EVPL GRAMD1B TOP2A F2R RANBP3 NPM2 QTMAN HAUS5 TTLL5 CDK11B SLC30A7 RNF167 SMC5 IRGQ MOK ACBD5 UCP3 CRTC1 DENND3 STX4 KLHL42 DPP7 SVIL PAN2 MACROD1 PCOLCE2 ACBD4 CLDN12 ALDH7A1 CARMIL2 FKBP5 TMEM41B IFT88 SLC25A28 RPTOR H2BC17 LRP1 MMS22L CBLB ENPP1 TESK1 MSRB2 MAP3K9 ATXN1L MEIS2 SACK1B NAA20 DDX59 CLTB VPS25 LSR GSKIP CERS5 GSDME SMPD4 CPVL ABHD2 FAM162A SF3B5 RFC1 IDH3B CLMP RNF25 LMBRD2 GSTO1 EMC3 B3GALNT1 ALDH1L1 MGA KCTD15 FGFR2 HSD11B2 FAM227B HOXC4 MT1E SLC26A6 CNTNAP3B PRSS8 CMSS1 ANKDD1A HS6ST2 PSME2 MUC12 RAB28 TULP3 SLC6A17 EFNA3 RHPN2 NSFL1C PIERCE1 COL18A1 PRR14 CRIM1 EPHA1 HERPUD1 SLC5A1 MAGED1 PIK3R4 MAP3K5 MDM2 BTRC BAP1 PLA2G4D DTD1 TFEB RAB3IL1 MED27 SLC25A16 TPPP NDRG1 ALOXE3 POC5 DEGS1 MSANTD4 WEE1 OR51M1 DHDDS KCNG3 TRAM2 GLB1L2 TNFRSF18 COL4A4 PRRX2 ARFGAP1 GBA1 PORCN PTTG1IP MCF2L IL27RA LRP1B MAP3K3 PRKACB DPCD ECI2 USP30 ST3GAL1 ACSF3 VDR KIF5A PCSK4 GSTO2 DPF1 WLS HCFC1R1 FRRS1 MIDN GLUL UBXN1 GCFC2 COMMD7 NGFR LMLN CLCN7 RALGPS2 HPCAL4 CYP4F22 C22orf23 ROBO3 CARD19 RWDD2B ATXN10 ECH1 WASHC2C HABP4 HR OSR2 SIK3 MAPKAPK2 TTC7A PCCB PSENEN PLEKHA4 ONECUT2 CKMT1A KDELR3 LIAT1 PHF20 FOXRED1 POGZ APEX2 HOXB3 DUSP18 NUDT16 PDGFC CPA4 GGA2 OR52D1 ZSWIM8 GPATCH3 SPDYE6 FOXF1 CPM CMC2 CHRNB1 HIVEP1 ZNHIT1 FN3KRP C2CD2L FGD3 PFDN1 SMYD2 RAD54L2 ABCA2 CCDC78 RRM1 ZNF205 NSMCE2 ZNF365 PLXNA2 NIPSNAP2 STON2 DLG4 SYK POLE3 PSTK PARM1 DCBLD2 ANKRD13A RAB8B RIMKLA SAMD13 SLC9B2 UBE2A MSLN SYVN1 CSF1 C5AR1 BCL7A CFAP43 ASCC2 NLRP1 GFY RAD54L DPYSL2 KIRREL3 CCNE1 FAM111A CC2D1B NT5M VIPAS39 VIRMA IGFBP2 FZD3 GGT5 RPS9 GAREM1 CNOT11 LRP4 G6PD NRIP1 ZNF324 KCNQ2 FANK1 DCUN1D3 KANK2 GM2A RAN ARID3A ZNRD2 RAB22A FCF1 PRKD2 USP37 SMIM10L2B IGF2R KITLG ACD RBM42 PIGA CORO1C ACO1 PRDX3 RBP1 TMEM40 C6orf89 SLC52A2 ZBED2 RSPRY1 ASB6 TAOK3 UFC1 EMB B3GNT3 PARP8 PELI1 DPP9 RBM22 SERINC3 DEPDC1 OIP5 TRIML2 GINS1 NPAS2 ATP6V1E1 KLHL30 TGFBR2 ITGA5 TSC22D1 DOP1B SMG6 OR51B4 ATG14 VTA1 SAMD5 DNAH6 MSH4 FAM20B DHTKD1 SH3BP4 FBXL20 NCAM1 ACSS2 MIGA2 BOD1L1 ATXN1 CDH1 MROH1 NBN MAST3 SLC7A1 NUMB SAP30BP RNF26 DCXR ARID4A ACSL5 ADGRG6 MFN2 GOLGB1 SNTA1 GNL3 SMARCAL1 PRPF6 ADD1 DUSP23 CSTF2 FANCG ZNF618 SULT4A1 CPTP QTGAL SMPD1 TMEM126A SLCO3A1 AK8 SAT1 PARVB PLCB4 TRIR POMT2 STX18 LRRC37A3 TMEM68 TBC1D10A TYW1 RNF31 ALMS1 CIT RHNO1 RPS6KB2 XYLT1 TUBGCP6 RAB5B ALCAM AKR1A1 RNF130 COL9A3 ATP11B FOXJ2 ZFHX2 TAF1D CLDND1 WDR53 BACH1 NPM1 FBXO48 BSDC1 BHLHE40 AP1G2 CPEB4 FAM13A TPGS2 SH3BP5L FOXC1 MYC CAMLG ZDHHC12 FLVCR1 EDEM3 TMEM132B SCNN1D POLR2K LGALS1 ZBTB20 TRPT1 UBA3 TSC2 KLRC4 PIP4K2C NMD3 LMF2 NKAIN1 ZP3 DDX49 ADAT2 DSC3 CD276 SRGAP3 PDE4DIP CCND3 EPAS1 RBMS2 PITHD1 SMARCA2 COL1A1 PACSIN1 MGAT4A ZMAT2 AHRR NYAP1 SSH2 PEPD KCTD10 UBN1 RHOBTB3 POP4 ARID3B TAF13 SLC4A3 CTDSP2 ALKBH3 TRAPPC1 CORO1B KLHL21 UGT8 TMEM158 KLHL13 CYP24A1 IPO11 STK38L SPTSSB HCN2 BIN1 FERRY3 ING1 RAPGEF3 SPTBN2 ANAPC2 DEDD2 CCNF MAL2 TMTC3 UBE2C WWC1 SLC4A11 KRT15 ADIPOR1 ABHD11 RPA3 TRIM5 RAB6B ALDH16A1 PPA1 CEP131 SPIRE1 AKTIP ERO1A BTNL9 SORBS3 CRACR2A NF2 CYB5R1 ZMIZ2 CENPE ZNF358 UTS2B NAV3 MMUT UBXN8 H2BC15 MGAT4B FBRS TBL3 RIMOC1 KIF1C TENM3 CIB1 ERG28 CTSD SMAD9 RASGRF1 PRKCG CLEC16A GNPDA1 ARPC5L B3GALT5 ATRN MTMR7 STX1A ITSN1 CYLD CFAP298 PLEKHH3 WTIP USB1 ERAL1 LIF ATXN7L2 ZNF333 BLOC1S6 AHCYL2 LRRFIP2 XPNPEP1 PARP16 SMARCD3 ESPL1 PLCL2 TAX1BP1 H2BC18 GPSM1 MAP3K11 DIAPH3 PRKAA2 WNT10B SLC22A17 EMC7 KLHL35 FBXO5 RAB23 ELL TPP1 CCDC34 UBE2E2 SNX30 SLC29A3 ZNF668 TYMP KLRC4-KLRK1 PTP4A1 WDR91 HSP90B1 CAPN1 ZNF280C POLR3D ATP1B1 TRAPPC2L ABCF3 BFSP1 TMEM184C PLAGL1 TAF11 VPS29 MCC CNP ME1 DAPK3 CASD1 XAB2 PRDM1 CC2D2A SMPDL3B OGT SAMD4A GASK1B LPAR1 MSRB1 MT1X CNIH3 MAGEE1 IGDCC4 ELMO3 CZIB RAB11FIP4 MYORG POLD3 SLC25A23 TTF2 C11orf24 TNS4 CPNE1 VRK3 FHOD3 RNF152 TPRG1L RHOU LAMB3 MEPCE CEMIP2 SLC16A9 IFT70A MADD PHKG2 NOVA2 RAB36 PIGN WHAMM PHF1 ROR1 DTX2 TRIM22 SULF2 OXSR1 ARG1 GPT IKZF2 RANBP10 SGPL1 PKIB CHST2 MMP15 CASTOR2 BCL11A PLIN1 CXXC1 PRSS3 XRN1 SMOX ZBTB18 GPR137B NOL3 PPM1K SHBG IFNLR1 ZNF512 RFC2 RAD9A C17orf58 SLC22A4 CMTM3 RETREG3 IGSF8 MAP3K1 MYOM3 ANXA3 LCE1F SZT2 C18orf21 TCIRG1 DPH3 CASP9 ZBTB1 TBC1D22B CPNE7 PEX13 SDC4 MTRFR AP2A1 MAX ZFHX3 STING1 TUBG1 DBF4B BAK1 SLC16A6 MPC2 H2BC11 DIPK1B SLC7A2 YIPF1 CPT1A PSKH1 TIMCC ZNF619 RPS29 NEMP1 PGPEP1 EGR2 SYTL2 DUSP5 ESYT1 ETV1 INTU DZANK1 ZNF620 TARBP1 CENPF MAPKAPK5 TNIK KXD1 GTF3C5 NOTUM IFT27 CGREF1 PTPRE SHMT2 GADD45B NUP35 APEX1 PRR15 DDN GALNT9 ADM SAXO4 MSRB3 PSD4 EMSY AFMID SNAI2 PLEKHG1 EBI3 ZNF319 ASPNAT CALML6 LONRF2 LRRC59 KLF5 CUX1 TMA16 CASZ1 KMT5C SPATS2 ZNF362 SPNS2 SRSF8 CDKN1B SERINC2 SYT8 CAPN5 IPPK SMTN SLC33A2 ALDH1A3 PON2 SNX29 MED9 MAFA PTPRS AK2 PGGHG CEMIP TBCC PTPN1 FGF17 PIK3CD BRPF1 FSTL3 KIF3C LGALS7 C22orf39 FRYL PXN NEK6 ZFHX4 SLC39A14 OR51Q1 L3MBTL2
Column: media-5.xlsx-SIN3AB_p_0_05-symbol

Paper: PMC10634886 (part 3 of 4)
